Paper: PMC7613404 (part 1 of 2)
Gene lists read by software from the paper's tables and supplementary files (Rummagene). Names were converted to human gene symbols, whatever the organism studied; row order is not kept.

Column: 41589_2022_1047_MOESM20_ESM.xlsx-CIDtranslationDown-GeneSymbol
Genes (126): ABCA3, ADAMTS15, ADCY3, ADCY9, ANGEL1, ANKLE2, ANKRD10, ARHGAP17, ARHGEF17, ATF7IP, ATXN1L, BAP1, BAZ2A, C21orf58, C2CD2L, CANT1, CASZ1, CBX2, CCDC85B, CCNF, CDC25A, CELSR1, CEP250, CHD8, CHST12, CSNK2A2, DFFB, EPHB4, EPN1, FAM171A1, FAM20C, FBXL18, FBXO44, FOXRED2, FTH1, FURIN, GAS2L1, GID8, GPR39, GPRC5C, GRAMD1A, GTF3C2, HAP1, HOXA1, HSPA1A, HSPA2, HYAL2, INPP4A, IP6K1, ITPK1, KDELR1, KEAP1, KIAA2013, KIF18B, KMT2A, LARS2, MAPK3, MAST2, MDC1, MGA, MTMR4, NACC2, NEU3, NICOL1, NLRX1, NT5DC2, NUAK1, ODC1, ORC1, OTUB2, PARD3, PHF2, POLR3A, POMGNT1, POMZP3, POP1, PPP6R2, PREX1, PTPRA, RMDN2, RNASEK, RXYLT1, SACK1D, SBF1, SCAI, SEMA3F, SF1, SIPA1L3, SLC25A10, SLC25A6, SLC61A1, SLC66A2, SLC7A6, SLC9D1, SPG7, SPINDOC, ST3GAL4, STUB1, SUOX, TICRR, TMEM115, TMEM164, TPST1, TRIM26, TSC22D4, TSPAN17, TTC7A, TUBB4B, TUBB8, TXNIP, TYRO3, TYSND1, UBE2S, UBTD1, UCK1, UNC119, UNC93B1, UPF1, URB1, WWP2, ZBED1, ZNF142, ZNF530, ZNF629, ZSCAN16, ZZEF1

Column: 41589_2022_1047_MOESM20_ESM.xlsx-CIDtranslationUp-GeneSymbol
Genes (318): ACADM, ACSL4, ADAM9, AIMP1, AK4, ALKBH8, ANKRD49, ANP32E, ANXA1, AP1AR, AP3M2, ARL13B, ARL14EP, ARL5B, ARLN, ASAH2, ASAH2B, ATAD1, ATF2, ATOSA, ATXN3, AZIN1, BBIP1, BCAT1, BICRAL, BIRC2, BIRC3, BLZF1, BNIP3, BPGM, BRMS1L, C11orf58, CAPN7, CAPZA2, CASP3, CCDC126, CCDC59, CCDC90B, CCNC, CCNE2, CCNT2, CCPG1, CD164, CD58, CD69, CDC50A, CDC73, CENPK, CENPU, CEP290, CEP57, CHORDC1, CIART, CLDND1, CLGN, CLIC4, CLIP4, CLPX, CMAS, CNIH3, COMMD8, COPS2, CPLANE2, CREM, CRLF3, CSGALNACT2, CWC22, CXCL8, DAAM1, DAW1, DCAF13, DCBLD1, DCPH1, DCUN1D1, DCUN1D4, DDX1, DEK, DIS3, DNAJB9, DNTTIP2, DUS4L, DYNC1I1, DYNC2LI1, DYNLT3, ECHDC1, ECM1, ECT2, EIF3E, EIF4A2, EIF5, ELL2, EMB, EMC2, ENPP4, ERH, ERI1, ERN1, ESCO1, ETS1, FBXO11, FEM1C, FKBP3, FKBP7, FLRT3, FOXL1, FOXN2, FRMD6, FUBP3, GABPA, GLMN, GNPDA2, GRPEL2, GTF2H2C, HAT1, HBP1, HHEX, HIGD1A, HK2, HMGN5, HMMR, HSD17B12, HSPA13, HSPBAP1, IBTK, ICE2, IFNGR1, IFRD1, IFT56, INSIG2, ITGAV, ITPR1, IVNS1ABP, JRKL, KATNBL1, KDM3A, KIAA1586, KLHL4, KPNA5, KRCC1, KYAT3, LARP7, LEO1, LIN9, LMBRD2, LRATD2, LRRC40, LYPLA1, MACIR, MAK16, MAP9, MBNL2, MCTP1, MFSD1, MOSMO, MOSPD1, MRE11, MRPL1, MSH2, MYNN, N4BP2L2, NBN, NDUFAF2, NIFK, NMD3, NMI, NOC3L, NOL8, NOP58, NT5C3A, NUCB2, NUDCD1, NUF2, OARD1, ODF2L, ODR4, ORC3, ORC4, OTUD6B, PAIP2, PALM2AKAP2, PARPBP, PCNP, PDCD10, PDK1, PHOSPHO2, PIBF1, PIGK, PIGN, PJA2, PLEKHF2, PLOD2, PLS1, PMAIP1, PNPLA8, POLK, PRELID3B, PRIMPOL, PRKAA1, PRMT3, PRPF40A, PTX3, RAB18, RAB23, RAD51AP1, RAP2C, RASSF3, RASSF8, RB1, RBBP8, RBM7, RECQL, RIGI, RIMKLB, RND3, RNF13, RNF2, RPAP3, RSL24D1, RSRC1, SCAMP1, SCFD1, SCOC, SEC63, SEMA3E, SEPTIN7, SGCE, SHOC2, SKIL, SLC30A1, SLC7A11, SLCO1B3, SLK, SMC6, SMPDL3A, SNAPC1, SNX10, SNX14, SPAG16, SRP9, STAG2, STK38L, STX7, STXBP3, SUMO1, SYCP2, TAF1A, TAX1BP1, TBC1D15, TBC1D23, TBC1D8B, TBK1, TCEAL9, TENT2, TFPI, THNSL1, THOC1, TM9SF3, TMA16, TMED7, TMEM267, TMEM41B, TMEM47, TMEM50A, TMEM87B, TMTC3, TNFAIP8, TPD52, TRHDE, TRMT11, TRMT1L, TRPA1, TRPC1, TRPS1, TRUB1, TTC33, TTK, TUBE1, U2SURP, UACA, UBXN4, UCHL5, UFL1, UFM1, UGGT2, UPRT, USO1, USP15, USP8, VAMP4, VAMP7, VEZT, VPS26A, VRK1, WASHC4, WBP4, WDR75, XRCC4, ZBED5, ZCCHC9, ZDHHC13, ZFAND1, ZFAND6, ZFP14, ZMPSTE24, ZNF12, ZNF146, ZNF260, ZNF292, ZNF567, ZNF569, ZNF641, ZNF644, ZNF670, ZNG1A, ZNG1B, ZNG1E, ZRANB2, ZWILCH

Column: 41589_2022_1047_MOESM20_ESM.xlsx-cercoTranslationDown-GeneSymbol
Genes (1460): A1BG, ABCA2, ABCC5, ABCD4, ABHD12, ABHD14B, ABHD15, ABR, ACBD6, ACOT13, ACP6, ACTR1B, ACYP2, ADAR, ADCK2, ADCY3, ADCY9, ADGRL1, ADIPOR1, AFF1, AGAP1, AGMAT, AGO2, AGPAT1, AGPAT2, AGPAT3, AHNAK, AHSA1, AIF1L, AIG1, AKAP13, AKAP17A, AKIRIN1, AKT2, ALKBH3, ALKBH4, ALKBH5, AMFR, ANAPC1, ANAPC11, ANAPC15, ANAPC16, ANAPC5, ANKRD13A, ANKRD33B, ANKRD39, ANKRD40, ANKRD42, ANKRD54, ANKS1A, ANKS6, ANO9, ANTKMT, ANXA11, AP1M2, AP2M1, AP2S1, AP3D1, AP5S1, APBA3, APH1A, AREL1, ARF5, ARFIP2, ARHGAP17, ARHGEF17, ARHGEF35, ARIH2, ARL2BP, ARMC7, ARPC1A, ARPC2, ARPC3, ARSD, ARSG, ASB1, ASB6, ASB8, ASCC2, ASF1B, ASRGL1, ASS1, ASXL1, ATF3, ATF4, ATG13, ATG4D, ATMIN, ATOX1, ATP5F1D, ATP5F1E, ATP5MC3, ATP5ME, ATP5MG, ATP5MK, ATP6V0C, ATP6V0E2, ATPAF1, ATXN1L, AVL9, AVPI1, B3GALT6, B4GALT2, B4GALT3, BABAM1, BACE2, BAG1, BAX, BAZ2A, BCL2L12, BCL7A, BCL7B, BCL7C, BCORL1, BDH1, BET1L, BEX3, BID, BIN3, BIRC5, BLCAP, BLOC1S1, BLTP2, BMERB1, BOLA1, BOLA2, BOLA2B, BOLA3, BORCS5, BORCS8, BRD1, BRD2, BRD4, BRI3, BTF3, C11orf24, C11orf98, C12orf57, C15orf40, C17orf58, C18orf21, C19orf25, C19orf53, C1orf122, C1orf174, C1orf52, C21orf58, C22orf39, C2CD2, C2CD3, C2orf68, C3orf18, C6orf89, C8orf76, CABIN1, CABLES1, CACNB3, CAD, CALM3, CAMK1, CAMK2G, CAMKK2, CAMKMT, CAMTA1, CANT1, CAPZB, CARHSP1, CBL, CBY1, CCDC124, CCDC142, CCDC167, CCDC85B, CCM2, CCNB1IP1, CCNI, CD24, CD99, CD99L2, CDADC1, CDC42BPB, CDC42SE2, CDCA5, CDK16, CDK2AP1, CDKN2C, CEBPB, CENATAC, CENPB, CENPM, CENPO, CENPV, CEP250, CEP85, CERK, CFAP20, CHCHD1, CHCHD2, CHCHD3, CHCHD5, CHCHD6, CHCHD7, CHD5, CHD8, CHMP4B, CHP1, CHPT1, CHRAC1, CHST3, CIAO2B, CIB1, CIC, CINP, CIZ1, CKLF, CKS1B, CLCN2, CLDN10, CLEC16A, CLIP2, CLPTM1L, CLSTN1, CMC1, CMC2, CMTM3, CNNM2, CNTROB, COA1, COA4, COA5, COA6, COA8, COG7, COMMD7, COMT, COPRS, COPS7A, COPS7B, COPS9, COQ9, COTL1, COX10, COX17, COX4I1, COX5A, COX6B1, COX7A2, COX7C, COX8A, CPEB1, CPSF4, CPTP, CRABP2, CRCP, CREBBP, CRELD2, CRIP1, CRLS1, CRTC2, CRTC3, CRYL1, CSNK2A2, CSNK2B, CSRNP1, CSRNP2, CSRP1, CST3, CSTB, CTBP1, CTDNEP1, CTDSP2, CTSB, CUTA, CXXC5, CYB561, CYB5A, CYB5D2, CYB5R5, CYBC1, CYREN, CZIB, DAP, DCAF12, DCAF5, DCAF7, DCLRE1B, DCLRE1C, DCPS, DCTD, DCTN3, DCUN1D2, DCXR, DDA1, DDAH2, DDTL, DEAF1, DEF8, DENND1A, DENND5A, DESI1, DGAT2, DGCR2, DGKZ, DGUOK, DHRS4, DIP2C, DIS3L2, DISP1, DLGAP4, DLX2, DNAJC15, DNAJC19, DNAJC30, DNAJC9, DNAL4, DNASE1, DNASE1L1, DPH3, DPM2, DPM3, DRAP1, DTD1, DUS1L, DUSP14, DUSP22, DUT, DYNC1H1, DYNLL1, DYNLRB1, E2F6, EBPL, ECE1, ECHS1, EFNA1, EI24, EID2, EIF1, EIF1B, EIF2D, EIF3K, EIF4EBP1, EIF4EBP2, EIF5A, EIF5A2, EIPR1, ELF1, ELK1, ELMOD3, ELOB, ELOF1, EMC6, EMC8, EMC9, EMD, EMSY, ENDOV, ENTR1, EOLA1, EOLA2, EP300, EPN1, EPN2, EPOP, EPOR, ERG28, ERGIC1, ESPL1, ETHE1, FAAP20, FAAP24, FABP5, FADD, FADS3, FAM120AOS, FAM156A, FAM156B, FAM168A, FAM174C, FAM20C, FAM217B, FAM234B, FAM24B, FAM53C, FANCA, FARP2, FAT1, FAU, FBRS, FBXL4, FBXO27, FBXO9, FDX1, FDX2, FGFR1, FHL1, FHL2, FIS1, FKBP11, FKBP1A, FKBP1B, FKBPL, FKRP, FLNB, FLNC, FLYWCH2, FOXC2, FOXK2, FOXM1, FSD1, FTH1, FTSJ1, FUOM, FURIN, FYRD1, GABARAP, GABARAPL1, GABARAPL2, GAL, GALNS, GALNT11, GALNT18, GAS2L1, GATA4, GATAD2A, GATD1, GBA2, GBF1, GCHFR, GDE1, GET4, GFER, GGA3, GID8, GINS2, GIT1, GLRX2, GLRX5, GLTP, GNA11, GNA12, GNAI2, GNB1, GNG5, GOLGA7, GOSR2, GPR137, GPR157, GPRIN1, GPX1, GPX4, GPX7, GRAMD1A, GRB2, GRHPR, GRK2, GSK3B, GSTK1, GSTZ1, GTF2A2, GTF2H5, GTF2IRD1, GTF3A, GTPBP8, GUCD1, GUK1, H1-2, H1-3, H1-4, H2AC12, H2AC13, H2AC14, H2AC18, H2AC19, H2AC20, H2AX, H2AZ2, H2BC11, H2BC12, H2BC12L, H2BC21, H2BC4, H3-3A, H3C14, H3C15, H3C2, H3C4, H4C14, H4C15, H4C5, HADH, HAGHL, HARBI1, HAUS4, HBA1, HCFC1R1, HDAC11, HDAC3, HDDC2, HDGF, HEBP1, HEBP2, HELZ, HELZ2, HERC1, HERC2, HES6, HILPDA, HINT1, HINT2, HINT3, HIPK1, HMG20B, HMGXB3, HOMER2, HPCAL1, HPS1, HPS4, HS1BP3, HS6ST1, HSBP1, HSBP1L1, HSF1, HSPG2, HUWE1, HYAL2, IAH1, ICMT, ID2, ID3, IDS, IFI27L1, IFI27L2, IFI6, IFT122, IFT140, IFT172, IFT22, IFT52, IGF2R, IKBKE, IL10RB, ILKAP, ILRUN, IMP3, ING1, ING5, INKA2, INO80, INO80D, INO80E, INTS15, IP6K1, IPO13, IRAK1, IRF7, ISCA1, ISCU, ISG20, ISG20L2, ISOC2, ITGAE, ITGB1BP1, ITGB3, ITGB5, ITPK1, JAGN1, JAM3, JOSD1, JOSD2, JPT1, JPT2, JTB, KANSL1, KANSL3, KCMF1, KCTD2, KCTD20, KCTD21, KCTD5, KCTD7, KDM1B, KDM5C, KDSR, KHDC1, KHNYN, KIAA0319, KIAA1191, KIAA1958, KIF1B, KIF1C, KLF13, KLF16, KLF4, KLHDC2, KLHDC3, KLHDC8B, KLHDC9, KMT2A, KMT2C, KMT2D, KRT10, KRTCAP2, KXD1, LAGE3, LAMA5, LAMTOR1, LAMTOR2, LCMT1, LDB1, LDLRAD3, LDLRAP1, LEMD2, LGALS7, LGALS7B, LIMD2, LIN37, LITAF, LMBR1L, LMNB2, LMO4, LOXL1, LRP1, LRRC20, LRRC27, LRRC28, LRRC57, LRRC8A, LSM1, LSM10, LSM12, LSM2, LSM4, LSM6, LSM7, LSM8, LTAP1, LTO1, LY6E, LYRM4, LYSMD4, MAD2L2, MAF1, MALL, MALSU1, MANBAL, MAP1LC3A, MAP1LC3B2, MAP2K3, MAP2K5, MAP3K11, MAP3K3, MAP3K4, MAPK14, MAPKAP1, MAPKAPK2, MAPKAPK5, MAPRE3, MARCHF3, MARCHF4, MARCHF8, MARCKSL1, MAST2, MAST3, MAZ, MBD3, MBD5, MBTPS1, MC1R, MCM3AP, MCRIP1, MCRIP2, MCUR1, MDK, MDM2, MDM4, MDN1, MDP1, MEA1, MECP2, MECR, MED10, MED12, MED27, MED29, MED30, MED9, MEF2D, METAP1D, METRN, METTL22, METTL26, METTL2A, METTL2B, MFF, MFHAS1, MFSD12, MGAT1, MGAT4B, MICAL3, MIDN, MIEF1, MIEN1, MINDY1, MKKS, MKNK2, MLF2, MLLT1, MLXIP, MMAB, MON1A, MORN2, MORN4, MPC1, MPC2, MPG, MPPE1, MPRIP, MPV17L2, MRPL10, MRPL11, MRPL20, MRPL23, MRPL34, MRPL41, MRPL43, MRPL52, MRPL53, MRPS15, MRPS16, MRPS24, MRPS6, MRRF, MSANTD2, MSRB1, MSRB3, MT1E, MT1X, MT2A, MTAP, MTCH1, MTCH2, MTCP1, MTFR1L, MTMR12, MXRA7, MYBL2, MYH9, MYL6B, MYLIP, MZT2B, NAA10, NAAA, NABP2, NACC2, NADK, NARF, NAXD, NBAS, NBDY, NBPF1, NBPF10, NBPF12, NBPF15, NBPF26, NBPF3, NBPF8, NBPF9, NCK2, NCOA6, NCOR2, NDE1, NDFIP1, NDRG3, NDST1, NDST2, NDUFA2, NDUFA3, NDUFA7, NDUFAB1, NDUFAF8, NDUFB1, NDUFB10, NDUFC1, NDUFS6, NEK6, NELFB, NENF, NEU3, NFIC, NFS1, NHEJ1, NHERF1, NHERF2, NHP2, NICOL1, NINJ1, NIPSNAP1, NKIRAS2, NLGN2, NME1-NME2, NME2, NME4, NME6, NMNAT1, NOP53, NOTCH1, NOTCH2NLB, NOTCH2NLC, NPAS2, NPIPB3, NPM3, NPTXR, NQO2, NR1H3, NRIP3, NSD1, NSMCE1, NSMCE4A, NT5C3B, NT5DC2, NTAN1, NTAQ1, NUAK1, NUDT2, NUDT3, NUMA1, NUTF2, ODC1, OGDH, OGFOD3, OGFR, OIP5, OPA3, ORC6, ORMDL3, OST4, OTUD3, P2RX4, P2RX5, PAM16, PAQR5, PARP6, PARVB, PATZ1, PAXX, PCBD1, PCBD2, PCBP2, PCDH9, PCGF3, PCNT, PCNX3, PCYT2, PDAP1, PDCD2, PDCD2L, PDE4A, PDE6B, PDE6D, PDLIM2, PDRG1, PDXK, PDXP, PEA15, PEAK1, PEBP1, PECR, PEDS1, PEX10, PFKFB3, PFN2, PGAM1, PGAP2, PGAP6, PGF, PGP, PHC1, PHC2, PHF19, PHRF1, PHYKPL, PI4K2A, PI4KA, PI4KB, PIDD1, PIGBOS1, PIGH, PIGX, PIK3R2, PIP4K2B, PIP4P1, PITHD1, PITPNA, PITPNM1, PKN1, PKN3, PLA2G12A, PLAAT3, PLAGL2, PLCD3, PLD2, PLEC, PLEKHM2, PLPPR2, PLXND1, PMM1, PNKD, PNPLA2, PNPO, POC1A, POLDIP2, POLE4, POLR1A, POLR1D, POLR2D, POLR2F, POLR2H, POLR2I, POLR2J, POLR2J2, POLR2J3, POLR2L, POLR3H, POM121, POMGNT1, POMK, POMZP3, POP5, POP7, POTEE, POTEI, POTEJ, PPARD, PPARGC1B, PPCDC, PPIAL4A, PPIAL4C, PPIAL4D, PPIAL4E, PPIAL4G, PPIF, PPP1R14B, PPP1R16A, PPP2R2C, PPP2R2D, PPP4C, PPP5C, PPP6R1, PPP6R2, PRADC1, PRCC, PRDX4, PRELID1, PRELID2, PRKRA, PRMT2, PRPF19, PRPF8, PRR11, PRR14, PRR7, PRRC2A, PRSS3, PRUNE1, PRXL2B, PSMA7, PSMD3, PSMG3, PSMG4, PTDSS1, PTMA, PTMS, PTOV1, PTP4A2, PTPMT1, PTPN1, PTPN18, PTPN3, PTPRA, PTPRF, PTPRJ, PUS1, PWWP2B, PXMP2, PYCARD, QDPR, R3HCC1, RAB22A, RAB32, RAB35, RAB40C, RAB4A, RAB5C, RAB6B, RAB6D, RABL2A, RABL2B, RABL6, RAC1, RAD23A, RAD51D, RAF1, RALY, RANBP3, RANGRF, RAPGEF1, RAPGEF2, RBCK1, RBFA, RBM10, RBPMS2, RBSN, RCAN3, RECQL4, REPIN1, RETREG3, REXO2, RFLNB, RGS10, RGS19, RGS3, RHBDD3, RHEB, RHNO1, RHOA, RHOG, RIPPLY2, RITA1, RNASEH1, RNASEH2C, RNF10, RNF114, RNF115, RNF126, RNF135, RNF141, RNF185, RNF213, RNF41, RNF7, RNPEPL1, ROGDI, ROMO1, RPL12, RPL13, RPL13A, RPL14, RPL15, RPL17, RPL18, RPL18A, RPL19, RPL27A, RPL28, RPL30, RPL35, RPL35A, RPL36, RPL37A, RPL38, RPL39L, RPL41, RPLP0, RPLP1, RPLP2, RPP21, RPRD2, RPS10, RPS12, RPS15A, RPS16, RPS17, RPS19BP1, RPS20, RPS21, RPS26, RPS27, RPS28, RPS29, RPS6KA4, RPS6KB2, RPS8, RRP36, RTL6, RUNX1, RWDD4, RXYLT1, S100A10, S100A11, S100A13, S100A16, S100A6, SAMD4B, SAP18, SAP30L, SAT2, SBF1, SCAI, SCMH1, SDC3, SDF4, SDHAF2, SDK1, SEC22C, SEC61G, SELENOH, SELENOW, SEMA3F, SEMA4F, SERF1A, SERF1B, SERF2, SERTAD1, SERTAD2, SETD1B, SETD5, SFSWAP, SFT2D1, SFT2D2, SGPL1, SGTB, SH3BGRL3, SH3GL1, SHB, SHFL, SIAH2, SIN3B, SIVA1, SKI, SLC20A2, SLC25A10, SLC25A14, SLC25A15, SLC25A19, SLC25A3, SLC25A33, SLC25A38, SLC25A39, SLC25A4, SLC25A43, SLC25A44, SLC2A8, SLC30A7, SLC35E2B, SLC35E3, SLC39A9, SLC41A1, SLC47A1, SLC48A1, SLC66A2, SLC67A2, SLC68A1, SLC6A17, SLC6A8, SLC7A6, SLX9, SMAD3, SMAP1, SMARCB1, SMCR8, SMDT1, SMG5, SMIM11, SMIM12, SMIM20, SMIM26, SMIM29, SMPD1, SMUG1, SMYD2, SMYD4, SNAI1, SNAP29, SNAP47, SNAPIN, SNF8, SNRNP200, SNRNP25, SNRPB, SNRPF, SNU13, SNX11, SNX12, SNX3, SOCS3, SOD1, SPATA2, SPATA33, SPCS1, SPG21, SPIDR, SPINDOC, SPPL3, SPRING1, SPSB1, SPTAN1, SRCAP, SRRD, SRSF9, SSNA1, SSR3, SSU72, ST3GAL2, ST3GAL3, ST3GAL4, STARD3, STIMATE, STK16, STK32C, STK35, STK4, STK40, STN1, STRADB, STX10, STX16, STX5, SUMF1, SUMO2, SUMO3, SURF1, SURF2, SURF4, SVBP, SWI5, SYS1, SZRD1, SZT2, TACO1, TADA2B, TAF10, TAF11, TAF12, TAF6, TANGO2, TARBP2, TBC1D13, TBC1D17, TBC1D22B, TBC1D25, TBC1D2B, TBC1D7, TBC1D9B, TBCA, TBCB, TBL1X, TBP, TBPL1, TCEANC2, TCF19, TCTA, TENM3, TESK1, TEX261, TGIF2, THAP11, THAP3, THAP4, THAP7, THEM4, THNSL2, THOC5, TIMCC, TIMELESS, TIMM9, TINF2, TJAP1, TLCD5, TLE5, TLNRD1, TM7SF3, TMA7, TMC6, TMEM106C, TMEM107, TMEM127, TMEM128, TMEM129, TMEM141, TMEM14C, TMEM150A, TMEM164, TMEM170A, TMEM183A, TMEM185A, TMEM203, TMEM216, TMEM218, TMEM220, TMEM230, TMEM250, TMEM256, TMEM259, TMEM41A, TMEM54, TMEM94, TMEM98, TMSB10, TNK1, TOLLIP, TOMM20, TOMM40, TOMM7, TP53I3, TPCN1, TPM4, TPRG1L, TPRN, TPST1, TRAF3, TRAF4, TRAF7, TRAM2, TRAPPC2, TRAPPC2L, TRIB3, TRIM26, TRIM66, TRIM68, TRIO, TROAP, TRPC4AP, TRPT1, TSC22D4, TSEN15, TSHZ1, TSPAN14, TSPAN17, TTL, TTLL4, TTPAL, TTYH3, TUBB8, TUBG2, TUSC2, TXNDC11, TXNDC15, TXNDC17, TXNL4A, TXNL4B, TXNRD3, TYSND1, TZMP1, UBAP1, UBE2A, UBE2D1, UBE2E2, UBE2F, UBE2G1, UBE2G2, UBE2I, UBE2J2, UBE2M, UBE2O, UBE2S, UBE3B, UBL5, UBOX5, UBQLN4, UBR4, UBTD1, UBTD2, UBXN2A, UBXN6, UCK1, ULK2, ULK3, UNC119, UNKL, UQCC5, UQCR11, UQCRQ, URB1, URB2, UROS, USB1, USF1, USF2, USP20, USP54, UXT, VAMP3, VAMP5, VCF1, VMA21, VMA22, VOPP1, VPS26B, VPS4A, VSIR, VTI1B, WDR45, WDR45B, WDR5, WDR77, WDR82, WDR83OS, WHAMM, WIPF2, WIPI2, WSB2, WTIP, WWC3, WWOX, XPO6, XTBD1, XXYLT1, YKT6, YRDC, YWHAG, YY1, ZBTB5, ZC3H10, ZC3H7B, ZDHHC14, ZDHHC16, ZDHHC18, ZDHHC24, ZDHHC3, ZDHHC4, ZDHHC9, ZFAND3, ZFP64, ZFYVE21, ZFYVE26, ZHX3, ZKSCAN3, ZNF142, ZNF174, ZNF202, ZNF236, ZNF273, ZNF32, ZNF333, ZNF335, ZNF346, ZNF445, ZNF460, ZNF490, ZNF496, ZNF511, ZNF530, ZNF592, ZNF593, ZNF655, ZNF672, ZNF706, ZNF749, ZNF76, ZNF839, ZNF850, ZNRF1, ZNRF3, ZP3, ZPR1, ZSCAN2, ZSCAN29, ZSWIM3, ZSWIM7, ZZEF1

Column: 41589_2022_1047_MOESM20_ESM.xlsx-cercoTranslationUp-GeneSymbol
Genes (1850): AATF, ABCB7, ABCC4, ABCD3, ABCE1, ABCG2, ABHD10, ABHD3, ABRAXAS1, ABRAXAS2, ACADM, ACAT1, ACBD3, ACOT1, ACOT2, ACSL1, ACSL3, ACSL4, ACTL6A, ACTR10, ACTR2, ACTR3, ACTR6, ACVR1, ADAM10, ADAM9, ADGRG6, ADH5, ADIRF, ADK, ADSS2, AEBP2, AFG2A, AGK, AGL, AGPS, AGR2, AHCTF1, AIMP1, AIP, AK9, AKAP11, AKAP12, ALCAM, ALDH16A1, ALDH18A1, ALDOA, ALDOC, ALG10, ALG10B, ALG11, ALG6, ALG8, ALKBH8, AMIGO2, AMN1, AMOTL1, ANAPC4, ANKMY2, ANKRD12, ANKRD26, ANKRD44, ANKRD46, ANKRD49, ANLN, ANO6, ANP32A, ANP32E, ANTXR2, ANXA1, ANXA2, ANXA7, AP1G1, AP3B1, AP3M1, AP3M2, AP5M1, APC, APOBEC3B, APOL6, APP, APPBP2, ARCN1, AREG, ARFIP1, ARHGAP11A, ARHGAP12, ARHGAP29, ARHGAP42, ARHGAP45, ARHGAP5, ARHGEF3, ARID5B, ARL13B, ARL14EP, ARL4D, ARL6IP5, ARL6IP6, ARMC8, ARMCX1, ARMCX3, ARMCX5, ARRDC3, ARSJ, ARSK, ARV1, ASAH1, ASAH2, ASAH2B, ASB4, ASF1A, ASH2L, ASNSD1, ASPH, ATAD1, ATAD2, ATAD2B, ATF6, ATG4C, ATG7, ATL1, ATL2, ATL3, ATOSA, ATP13A3, ATP1B1, ATP2B1, ATP2C1, ATP6AP2, ATP6V1C1, ATPSCKMT, ATRX, ATXN3, AZIN1, B2M, B3GALNT1, B3GLCT, B3GNT7, B4GALT4, B4GALT6, BAG2, BARD1, BAZ1A, BBS10, BBS7, BCAR3, BCAS2, BCAT1, BCCIP, BCLAF1, BICRAL, BIRC2, BIRC3, BKGD, BLM, BLOC1S3, BLZF1, BMP6, BORA, BRCA2, BRCC3, BRIX1, BROX, BTBD1, BTBD10, BUB1, BUB1B, BZW1, C10orf88, C11orf58, C12orf60, C18orf54, C1GALT1, C1GALT1C1, C21orf91, C2CD5, C2orf69, C4orf33, C5orf15, C5orf34, C7orf25, C9orf72, CAB39, CACNA2D1, CALCOCO2, CALM2, CALU, CAMK2D, CAND1, CANX, CAP1, CAP2, CAPN2, CAPN7, CAPRIN1, CAPZA1, CAPZA2, CASKIN2, CASP3, CASP8, CASP8AP2, CAT, CAV1, CBR4, CBX3, CCAR1, CCDC121, CCDC125, CCDC13, CCDC138, CCDC14, CCDC18, CCDC47, CCDC66, CCDC77, CCDC82, CCDC88A, CCDC91, CCDC9B, CCL2, CCN1, CCN2, CCNC, CCNE2, CCNH, CCNT1, CCNT2, CCPG1, CCT2, CCT4, CCT5, CCT6A, CCT7, CCT8, CD109, CD164, CD2AP, CD44, CD46, CD58, CD69, CD9, CDC123, CDC16, CDC23, CDC27, CDC42, CDC50A, CDC5L, CDC6, CDC7, CDC73, CDH17, CDH2, CDK1, CDK15, CDK17, CDK20, CDK7, CDKN2AIP, CDV3, CEBPZ, CENPC, CENPE, CENPI, CENPK, CENPQ, CENPU, CEP162, CEP170, CEP290, CEP41, CEP43, CEP57, CEP57L1, CEP63, CEP70, CEP83, CEP89, CEPT1, CFAP298, CGAS, CHD1, CHEK1, CHIC1, CHMP5, CHORDC1, CIP2A, CIRSR, CKAP2, CKAP2L, CLASP2, CLCN3, CLDN1, CLDN12, CLDND1, CLGN, CLIC4, CLINT1, CLIP4, CLK1, CLK4, CLN5, CLPX, CLTC, CMAS, CMTR2, CNST, COG2, COG5, COIL, COL11A1, COMMD10, COPB1, COPB2, COPS2, COPS4, COQ10B, COQ3, CPAP, CPD, CPEB4, CPM, CPNE8, CPSF3, CPSF6, CRBN, CRIM1, CRLF3, CRNKL1, CROT, CRYBG1, CRYZ, CRYZL1, CSDE1, CSE1L, CSNK1A1, CSTF1, CSTF2, CSTF2T, CTDSPL2, CTNNA1, CTNNAL1, CTR9, CTSV, CTTNBP2NL, CUL2, CUL3, CUL4B, CUL5, CWC22, CWC27, CWF19L2, CXADR, CXCL8, CXorf38, CYB5B, CYP51A1, CYRIB, DAAM1, DARS1, DBF4, DCAF13, DCAF6, DCBLD2, DCDC2, DCP1B, DCPH1, DCUN1D1, DCUN1D4, DDX1, DDX10, DDX18, DDX20, DDX21, DDX27, DDX39A, DDX3X, DDX42, DDX43, DDX46, DDX47, DDX5, DDX50, DDX52, DDX56, DEK, DEPDC7, DEPP1, DERL2, DGKE, DHODH, DHRS9, DHX15, DHX29, DHX32, DHX36, DHX40, DIAPH2, DIAPH3, DIS3, DKC1, DLD, DLG1, DLGAP5, DMD, DNA2, DNAJA1, DNAJB11, DNAJB14, DNAJB4, DNAJB6, DNAJB9, DNAJC10, DNAJC2, DNAJC3, DNAJC8, DNM1L, DNTTIP2, DOCK7, DPM1, DPY19L4, DPYD, DPYSL2, DRC8, DRC9, DSC2, DSC3, DSCC1, DSG2, DSN1, DTL, DTWD1, DUS4L, DUSP10, DUSP11, DYNC1I2, DYNC1LI1, DYNLT3, DZIP3, EAF2, ECD, ECHDC1, ECPAS, ECT2, EEA1, EED, EEF1E1, EFCAB7, EFEMP1, EFL1, EFR3A, EGFR, EHBP1, EID1, EIF2A, EIF2B3, EIF2S1, EIF2S2, EIF2S3B, EIF3A, EIF3E, EIF3J, EIF4A2, EIF4E, EIF4G2, EIF5, EIF5B, ELL2, ELMOD2, ELOVL4, ELOVL6, EMB, EMC2, EMC3, EML4, ENAH, ENOPH1, ENPP4, EPB41L2, EPB41L5, EPC2, EPCAM, EPHA7, EPRS1, EPS8, ERAP1, ERAP2, ERBIN, ERCC6L, EREG, ERGIC2, ERI1, ERI2, ERLIN2, ERMARD, ERO1A, ERP44, ESCO2, ESF1, ETF1, ETNK1, ETS1, EXOC1, EXOC5, EXOC6, EXOC8, EXOSC10, EXOSC8, EXOSC9, EXTL2, EZR, F11R, F2RL2, F3, FAABTP, FAM111A, FAM111B, FAM114A2, FAM133B, FAM135A, FAM91A1, FANCI, FANCL, FAR1, FARSA, FARSB, FASTKD1, FASTKD2, FASTKD3, FASTKD4, FBXO11, FBXO3, FBXO30, FBXO32, FBXO48, FBXO5, FCF1, FCHO2, FEM1B, FEM1C, FER, FERMT2, FERRY3, FGF2, FIG4, FIGNL1, FIRRM, FKBP3, FKBP7, FKTN, FLRT3, FMNL2, FMR1, FNBP1L, FNDC3A, FNDC3B, FNTA, FOXJ3, FOXN2, FPGT, FRA10AC1, FRMD3, FRMD6, FSAF1, FTSJ3, FUBP1, FUBP3, FUCA2, FXR1, FZD6, G2E3, G3BP1, G3BP2, GABPA, GALK2, GALNT7, GALT, GAR1, GARS1, GART, GBE1, GCC2, GDI2, GDPGP1, GEM, GEMIN2, GEN1, GFM1, GFM2, GFPT1, GGH, GGNBP2, GGPS1, GHITM, GIN1, GJA1, GJB2, GK, GLIPR1, GLMN, GLMP, GLS, GLUD1, GLUL, GMFB, GMFG, GMPPA, GMPS, GNAI3, GNL2, GNL3, GNPDA2, GOLGA4, GOLGA5, GOLT1B, GOPC, GPALPP1, GPAT3, GPATCH4, GPBP1, GPD2, GPHRA, GPHRB, GPX8, GRAMD1C, GSKIP, GSPT1, GSPT2, GSTM3, GTF2A1, GTF2E1, GTF2H2, GTF2H2C, GTF3C3, GTPBP10, GTPBP4, GUF1, GULP1, HARS1, HAS3, HAT1, HAUS1, HBP1, HBS1L, HDAC2, HDAC9, HECW2, HELLS, HERC4, HEXB, HIBCH, HIF1A, HIPK3, HJURP, HK2, HLA-E, HLTF, HMGB1, HMGB3, HMGCR, HMGCS1, HMGN5, HMMR, HNMT, HNRNPA1, HNRNPA2B1, HNRNPA3, HNRNPC, HNRNPDL, HNRNPF, HNRNPH1, HNRNPH2, HNRNPH3, HNRNPK, HNRNPM, HNRNPR, HNRNPU, HPF1, HRH1, HSD17B11, HSD17B12, HSD17B4, HSD3B7, HSDL2, HSF2, HSP90AA1, HSP90AB1, HSP90B1, HSPA13, HSPA14, HSPA4, HSPA4L, HSPA5, HSPA8, HSPA9, HSPBP1, HSPD1, HSPH1, HTATSF1, IARS2, IBTK, ICE2, IDE, IDH1, IDH3A, IFIT1, IFIT3, IFIT5, IFNGR1, IFRD1, IFT56, IFT74, IFT81, IFT88, IGF2BP3, IK, IKBIP, IL33R, IL6ST, IMPA1, ING3, INSIG2, INTS12, INTS13, INTS6, INTS6L, INTS7, INTS8, IPMK, IPO11, IPO5, IPO7, IPO8, IQCB1, IRF2BP2, ITGA6, ITGAV, ITGB1, ITGB3BP, ITGBL1, ITPRID2, IVNS1ABP, IWS1, JAG1, JAK1, JKAMP, JMJD1C, JRKL, JUN, KATNA1, KATNAL1, KBTBD3, KBTBD7, KCNN4, KCNQ5, KCTD3, KCTD9, KHDRBS1, KHK, KIAA0825, KIAA1586, KIDINS220, KIF11, KIF15, KIF18A, KIF20B, KIF21A, KIF23, KIF2A, KIF3A, KIF5B, KIFBP, KLHL13, KLHL15, KLHL27, KLHL4, KMO, KNOP1, KNTC1, KPNA1, KPNA2, KPNA3, KPNA5, KPNB1, KRR1, KRT18, KRT19, KTN1, KYAT3, LAMP2, LANCL1, LAP3, LAPTM4A, LARP1B, LARP4, LARP7, LARS1, LAS1L, LBR, LCA5, LCLAT1, LCMT2, LCORL, LDHB, LEO1, LEPROT, LGALS3BP, LGALS8, LGR4, LHFPL2, LIAS, LIG4, LIMA1, LIN9, LINS1, LIPA, LIPG, LLPH, LMAN1, LMBRD1, LMNB1, LOC112694756, LPAR1, LPCAT2, LRATD2, LRIF1, LRPPRC, LRRC40, LRRC49, LRRC8C, LRRCC1, LSM11, LTA4H, LTN1, LTV1, LUC7L3, LXN, LYAR, LYSMD3, MAD2L1, MAGEA12, MAGEA6, MAGEF1, MAGT1, MAK16, MAN2A1, MANEA, MAP7D3, MAP9, MAPK6, MARCHF7, MASTL, MATR3, MBD4, MBIP, MBNL1, MBNL2, MCL1, MCM3, MCM6, MCTP1, MDH1, ME2, MED17, MED21, MED7, MELK, MERTK, MET, METAP2, METTL14, METTL18, METTL3, METTL8, MFAP1, MFAP2, MFAP3, MFN1, MFSD1, MFSD8, MGME1, MICU2, MIER3, MINPP1, MIOS, MIPOL1, MIS18BP1, MKLN1, MLF1, MLKL, MMP1, MMP16, MMP7, MNAT1, MOB1B, MORC3, MORF4L1, MORF4L2, MOSPD1, MOSPD2, MPHOSPH10, MRE11, MRPL1, MRPL19, MRPL39, MRPL42, MRPL50, MRPS30, MRPS31, MRPS9, MSANTD4, MSH2, MSH6, MSMO1, MTBP, MTERF1, MTERF2, MTERF3, MTFR2, MTIF2, MTM1, MTMR2, MTMR6, MTO1, MTPAP, MTR, MTREX, MYEF2, MYL12A, MYNN, MYO1B, MYO5C, MYOF, N4BP2L2, NAA15, NAA16, NAA20, NAA25, NAA35, NABP1, NACA, NAE1, NAMPT, NAP1L1, NARS1, NAV3, NBN, NCAPG, NCEH1, NCK1, NCKAP1, NCOA4, NDC1, NDC80, NDUFA5, NDUFAF1, NDUFS1, NDUFS2, NEDD1, NEDD4, NEGR1, NEIL3, NEK2, NEK3, NEMF, NEMP2, NEXN, NFE2L2, NFE2L3, NFKB2, NFXL1, NFYB, NGDN, NGLY1, NHLRC2, NHLRC3, NIF3L1, NIFK, NIPSNAP2, NKIRAS1, NKRF, NLE1, NLN, NMD3, NME7, NMI, NOAZFP, NOC3L, NOG, NOL11, NOL3, NOL8, NOLC1, NOP58, NPM1, NR2C1, NRG1, NRP1, NSA2, NSMCE2, NSRP1, NSUN2, NSUN3, NSUN6, NT5C3A, NT5DC1, NT5E, NTN4, NUCB2, NUCLEOLIN, NUDCD1, NUDT12, NUDT16L1, NUF2, NUFIP2, NUP107, NUP155, NUP35, NUP37, NUP42, NUP54, NUP88, NUSAP1, NXT2, OARD1, OAS1, OAT, OBI1, OCIAD1, OCLN, ODAD4, ODF2L, ODR4, OGFOD1, OMA1, OPA1, ORC3, ORC4, ORC5, OSBPL11, OSBPL9, OSGEPL1, OTUD6B, OTULINL, OXCT1, OXR1, OXTR, P4HA1, PA2G4, PAICS, PAIP1, PAK1IP1, PAM, PAPOLA, PAQR3, PARP1, PARP9, PARPBP, PATJ, PAXBP1, PBDC1, PBK, PCCA, PCDH7, PCM1, PCMT1, PCNP, PCNX4, PDCD10, PDCD6IP, PDCL3, PDE10A, PDE5A, PDHA1, PDIA3, PDIA4, PDIA6, PDIK1L, PDP1, PDS5A, PDS5B, PEX1, PEX3, PGGT1B, PGM2, PGM2L1, PGM3, PGRMC1, PHAX, PHF14, PHF6, PHLDA1, PHLDB2, PHTF2, PIAS1, PIBF1, PICALM, PIGB, PIGF, PIGK, PIGN, PIH1D2, PIK3C3, PIN4, PINX1, PIR, PITPNB, PJA2, PKN2, PLA2G7, PLAA, PLK2, PLOD2, PLRG1, PLS1, PLS3, PLSCR1, PMPCA, PMS1, PNISR, PNN, PNO1, PNPLA8, PNPT1, PNRC2, POC1B, POC5, PODXL, POGLUT1, POLI, POLK, POLR1C, POLR1F, POLR3G, PON2, POP1, POT1, PPARG, PPAT, PPID, PPIG, PPIL4, PPIP5K2, PPP1CB, PPP1R12A, PPP2R1B, PPP2R2A, PPP2R3C, PPP2R5C, PPP2R5E, PPP3CA, PPP4R2, PPP4R3A, PPT2, PPWD1, PRELID3B, PREP, PREPL, PRIMPOL, PRKAA1, PRKAA2, PRKACB, PRKAR1A, PRMT3, PRMT5, PRMT9, PRNP, PRORP, PROS1, PRP4K, PRPF18, PRPF3, PRPF38B, PRPF39, PRPF40A, PRPS2, PRRG1, PSMA3, PSMA4, PSMC1, PSMC2, PSMC3, PSMC6, PSMD1, PSMD12, PSMD14, PSMD4, PSMD6, PSPC1, PTBP2, PTBP3, PTCD3, PTER, PTGER4, PTPN12, PTPRK, PTRH2, PTX3, PUM2, PUM3, PUS10, PUS7L, PWP1, PYROXD1, QSER1, QTRT1, QTRT2, RAB10, RAB14, RAB18, RAB23, RAB5A, RAB8B, RABGAP1L, RABGEF1, RABGGTB, RACGAP1, RAD17, RAD18, RAD21, RAD50, RAD51AP1, RAD54B, RADX, RALGPS2, RANBP2, RANBP6, RANBP9, RAP1GDS1, RAP2C, RARS1, RARS2, RASA1, RASA2, RASAL2, RASEF, RASSF3, RB1, RB1CC1, RBAK, RBBP4, RBBP7, RBM12, RBM12B, RBM25, RBM34, RBM39, RBM41, RBM45, RBM7, RBM8A, RBMX, RBMX2, RBMXL1, RC3H1, RCN1, RDH11, RDX, RECQL, RESF1, RETREG1, RFC3, RFC4, RGPD1, RGPD2, RGPD4, RICTOR, RIF1, RIGI, RIMKLB, RIN2, RINT1, RIOK2, RIOK3, RIOX2, RIT1, RLF, RLIG1, RMDN1, RMDN2, RMP64, RND3, RNF103, RNF128, RNF13, RNF138, RNF145, RNF146, RNF182, RNF20, RNGTT, RNMT, RO60, ROCK1, ROCK2, ROR1, RP2, RPA1, RPAP3, RPE, RPF1, RPF2, RPL5, RPL7, RPP40, RRAD, RRM1, RRM2B, RRN3, RRP15, RRS1, RSBN1L, RSL1D1, RSL24D1, RSRC1, RSRC2, RSU1, RTCB, RWDD3, SAAL1, SACM1L, SAR1B, SARNP, SC5D, SCAF11, SCAMP1, SCFD1, SCO1, SCOC, SCP2, SCRN3, SCYL2, SDAD1, SDC2, SDCBP, SDR16C5, SEC23A, SEC23IP, SEC24A, SEC62, SEC63, SEL1L, SELENOI, SEMA3A, SEMA3C, SEMA3E, SENP6, SENP7, SEPTIN10, SEPTIN2, SEPTIN7, SERBP1, SERINC1, SERPINB8, SERPINE1, SERPINI1, SET, SETMAR, SF3B1, SF3B2, SFPQ, SFR1, SFRP1, SGCB, SGCE, SGK1, SGO2, SGPP1, SH2D4A, SH3KBP1, SHLD2, SHLD3, SHOC2, SHTN1, SIRT1, SKA3, SKAP2, SKIC3, SKIL, SLC12A2, SLC16A1, SLC22A4, SLC25A17, SLC25A24, SLC25A40, SLC25A46, SLC26A2, SLC30A1, SLC30A5, SLC30A6, SLC30A9, SLC35A1, SLC35A5, SLC35B3, SLC35G2, SLC38A1, SLC38A2, SLC38A4, SLC38A6, SLC38A9, SLC39A10, SLC39A6, SLC3A2, SLC4A1AP, SLC4A7, SLC5A3, SLC7A11, SLC8A1, SLC9A6, SLCO1B3, SLF1, SLFN12, SLK, SLU7, SMARCA1, SMARCA5, SMARCC1, SMARCE1, SMC2, SMC3, SMC4, SMC5, SMC6, SMIM8, SMN1, SMN2, SMPDL3A, SMU1, SNAPC1, SNRK, SNRNP35, SNRPB2, SNW1, SNX14, SNX16, SNX2, SNX4, SNX6, SOAT1, SOCS6, SOX4, SP110, SP3, SPAG9, SPARC, SPART, SPAST, SPATA7, SPC25, SPCS2, SPDL1, SPTLC1, SQLE, SREBF1, SREK1, SRFBP1, SRGN, SRP54, SRP72, SRPK1, SRSF1, SRSF11, SRSF5, SRSF7, SS18, SSB, SSBP1, SSR1, SSX2IP, ST13, STAG1, STAG2, STAM, STAM2, STAT1, STAU2, STEAP1, STEAP1B, STEAP2, STIP1, STK26, STK3, STK38L, STRN3, STT3B, STX6, STX7, STXBP3, STXBP4, SUCLA2, SUCLG2, SUGT1, SUV39H2, SUZ12, SWAP70, SYCP2, SYF2, SYNCRIP, SYPL1, SYT1, SYTL2, TAF1A, TAF1B, TAF7, TAF9, TAF9B, TANK, TARDBP, TARS1, TASOR, TATDN1, TAX1BP1, TBC1D15, TBC1D23, TBC1D31, TBC1D32, TBC1D4, TBC1D8B, TBCEL, TBK1, TCEAL1, TCEAL4, TCEAL8, TCEAL9, TCERG1, TCP1, TDG, TDRD3, TEFM, TENT2, TEX10, TFAM, TFB2M, TFPI, TFPI2, TFRC, TGDS, TGFB2, THAP12, THAP5, THAP9, THBD, THG1L, THNSL1, THOC1, THOC2, THRAP3, THUMPD1, THUMPD2, THUMPD3, TIGAR, TIGD2, TIGD6, TIGD7, TIMM17A, TIMM21, TIPARP, TIPIN, TJP2, TLK1, TM4SF18, TM9SF2, TM9SF3, TMA16, TMCO1, TMED10, TMED7, TMEM106B, TMEM123, TMEM126B, TMEM135, TMEM161B, TMEM217, TMEM267, TMEM33, TMEM38B, TMEM41B, TMEM47, TMEM67, TMEM87A, TMEM87B, TMOD3, TMPO, TMTC3, TMX1, TMX3, TNFAIP8, TNPO1, TOMM70, TOP1, TOP2A, TOP2B, TOPORS, TOR1AIP1, TP53BP2, TPP2, TRA2A, TRAFD1, TRAM1, TRAPPC11, TRAPPC13, TRAPPC8, TRDMT1, TRHDE, TRIM13, TRIM21, TRIM35, TRIP11, TRIP12, TRIP4, TRMT10A, TRMT10C, TRMT11, TRMT13, TRMT1L, TRMT2B, TRMT5, TRMT6, TRNT1, TRPA1, TRPC1, TRPS1, TRUB1, TSC22D1, TSLIG3A, TSNAX, TSPAN6, TSPYL1, TSPYL5, TSR1, TTC1, TTC14, TTC19, TTC21B, TTC27, TTC33, TTF1, TTK, TUBA4A, TUBD1, TUT7, TVP23B, TVP23C, TWF1, TWSG1, TXLNG, TXNDC9, TXNRD1, TYW5, U2SURP, UACA, UAP1, UBA3, UBA5, UBA6, UBE2L3, UBE2V2, UBE3A, UBE4A, UBLCP1, UBQLN1, UBR3, UBXN4, UCHL5, UFL1, UGDH, UGGT2, UGP2, UMPS, UPF2, UPF3B, UPRT, UROD, USO1, USP1, USP14, USP15, USP16, USP25, USP33, USP47, USP6NL, USP8, USPL1, UTP11, UTP14A, UTP15, UTP18, UTP25, UTP3, UTP4, UTP6, UXS1, VAMP4, VAMP7, VBP1, VCPIP1, VCPKMT, VDAC3, VEZT, VIRMA, VMP1, VPS26A, VPS35, VPS45, VPS4B, VPS50, VPS54, VRK1, VRK2, VTA1, VWA8, WASHC4, WBP4, WDHD1, WDR12, WDR19, WDR3, WDR33, WDR35, WDR36, WDR43, WDR47, WDR5B, WDR75, WDR89, WRAP53, WRN, XKR9, XPO1, XPO4, XRCC4, XRCC5, XRCC6, YIPF5, YTHDF2, YTHDF3, ZBED5, ZBED8, ZBED8L, ZBTB1, ZBTB10, ZBTB11, ZBTB21, ZBTB33, ZBTB38, ZBTB6, ZC2HC1A, ZC3H14, ZC3H15, ZC3H7A, ZC3H8, ZC3HC1, ZDHHC13, ZDHHC17, ZDHHC21, ZEB1, ZFAND1, ZFAND6, ZFC3H1, ZFP1, ZFP14, ZFP82, ZFR, ZFYVE16, ZHX1, ZMPSTE24, ZMYM1, ZMYM4, ZMYM5, ZMYM6, ZNF121, ZNF143, ZNF146, ZNF155, ZNF165, ZNF17, ZNF180, ZNF184, ZNF195, ZNF215, ZNF217, ZNF22, ZNF222, ZNF227, ZNF239, ZNF24, ZNF256, ZNF260, ZNF267, ZNF268, ZNF277, ZNF280C, ZNF280D, ZNF281, ZNF302, ZNF33A, ZNF33B, ZNF350, ZNF367, ZNF397, ZNF398, ZNF439, ZNF443, ZNF451, ZNF468, ZNF480, ZNF485, ZNF507, ZNF518A, ZNF525, ZNF546, ZNF566, ZNF567, ZNF569, ZNF600, ZNF615, ZNF622, ZNF638, ZNF644, ZNF654, ZNF670, ZNF678, ZNF680, ZNF692, ZNF697, ZNF700, ZNF701, ZNF75A, ZNF765, ZNF766, ZNF770, ZNF780A, ZNF799, ZNF823, ZNF84, ZNF845, ZNF860, ZNF891, ZNF91, ZNF92, ZNG1B, ZNHIT6, ZRANB2, ZSCAN26, ZUP1, ZW10, ZWILCH, ZWINT
